Paper: PMC6027891
Source: Rummagene, which extracts columns of genes from supplementary tables. Genes are given as human symbols even where the study used another organism, and not in the table's order.

Column: 2215.nxml--Gene_Symbol
Caption: recorded the number of surviving embryos, the phenotype, and the percentage that were affected (**Table 2**)  Final Candidate list of genes that produced a phenotype consistentlySOD1RWDD2BRRP1PCBP3YBEYC21ORF84POFUT2CBR3CCT8JAM2ERG
Genes (10): CBR3, CCT8, ERG, JAM2, PCBP3, POFUT2, RRP1, RWDD2B, SOD1, YBEY
